Paper: PMC8577587
Source: Rummagene, which extracts columns of genes from supplementary tables. Genes are given as human symbols even where the study used another organism, and not in the table's order.

Column: main.nxml--Cluster; mmc2.xlsx-SARS-Cluster; mmc3.xlsx-SARS-CoV-Cluster_Num; mmc3.xlsx-SARS-CoV-2-Cluster_Num
Caption: viral replication or immune responses, based on the Reactome pathway hierarchy and literature [36]. (**Table 2**)  MoA of identified drugs for SARSC1C2C3C4C5C6C7
Genes (6): C2 C3 C4A C5 C6 C7

Column: mmc2.xlsx-COVID-19-Cluster
Caption: Supplementary data 2
Genes (5): C3 C4A C5 C6 C7
